Paper: PMC4110113 (part 1 of 2)
Source: Rummagene, which extracts columns of genes from supplementary tables. Genes are given as human symbols even where the study used another organism, and not in the table's order.

Column: pone.0102610.s003.txt--Symbol; pone.0102610.s001.txt--Symbol
Caption: list of network connectivity differences in genes under cancer and control condition, ‘Connections.txt’ (see **Text S3**)  Connectivity information of genes computed by dependency network analysis. File contains following columns: (i) “Symbol”→NCBI Gene Symbol; (ii) “Cancer_connections”→Total no. of significant connections in cancer condition; (iii) “Control_connections”→Total no. of significant connections in control condition; (iv) “Connectivity_diff”→ Difference in no. of connections between cancer and control condition; (v) “logFC”→Log Fold Change computed by limma; (vi) “adj.P.Val”→fdr corrected p_value for the gene computed by limma.(TXT)  Click here for additional data file
Genes (2211): LGALS3BP, TCN1, PSMB4, TST, WNT7A, CD24, FJX1, NUAK2, ATP10B, LY6E, CD86, MPZL3, CLEC12B, PPP4R4, NEIL3, LRRC4, FAM124B, SLC5A1, NCOA1, SLC16A1, SOD2, S100A7, CDC20, PGS1, APMAP, JAM2, ZNF425, TMEM45B, ATP1A2, SLC25A23, NBEA, GDF7, TGFBR3, BARX2, MEX3B, MKI67, CRNN, MAPT, VPS13C, IL1RN, KLHDC9, DGKH, CLN8, PMEL, SCN4B, CCL20, CASP1, BUB1B, TTC7B, TF, FMO2, ITGB1, TMEM132B, IRS1, HLF, ART4, LPIN1, TENM2, AURKA, HLA-E, KRT17, CHL1, PLAU, DIRAS3, ZNF528, LYN, BATF2, ISM1, HAL, OSGIN2, HTR2A, MISP, PSMB8, FCER1A, IL24, FAM76A, RFPL2, RECQL, NEIL1, BBOX1, PDGFD, KRT15, SNX31, SERTAD4, SLC46A2, FXYD1, GNPNAT1, EFNA2, APLN, A2ML1, GOLGA6L10, ERLN, SPON1, KRT32, UNC93A, CRACR2A, CCL18, LONRF2, SLC35G3, GRHL3, PFN2, CYTL1, BSPRY, FGF12, CD151, FANCI, C5AR1, FOXN1, SYNE2, OLR1, MXI1, TMEM272, CXCR2, FAM3D, CLSPN, PHYHD1, PGM5, KRT72, TCP11L2, SVIP, PIP5K1B, NRG2, LRRC20, CYSLTR1, SELE, CDC25B, ADAMTS17, FRY, ZNF570, ALDH1L2, SDC4, SEC14L5, OAS1, SNX10, LNX1, APOL1, APBB2, ETV4, MAB21L4, OCM2, CPXM2, TSPAN7, CXCL3, PCSK2, FCGR3B, SCEL, OCLN, FDCSP, AFG2A, PLA2G1B, NLRC5, HOXD11, EVA1A, CCDC6, KLK13, SERPINB13, IL11RA, NFIL3, CRTAC1, CRAT, SCAMP2, SLC38A3, KRT19, ZHX2, TRPS1, SLC5A5, ZNF585B, SGSM1, CIMAP2, FOXM1, TNFRSF12A, NUDCD1, C10orf90, PI15, H2AC7, SPINK2, MPP7, S100P, BCO1, WASHC5, NRXN3, CACNA2D1, CACNB4, SYTL1, OTOP2, COL14A1, IL36R, EVPLL, TRIB1, TMEM92, NTRK3, ZC3H12C, MBD3L2, CWH43, RSAD2, NFE2L1, H2BC3, SOX21, ZNF185, ZDHHC11, NEBL, TGM3, MASP1, SAMD5, TMEM150C, RAET1E, RAD51AP1, RGS22, PRSS12, PLPP3, CYP26A1, CYP2J2, UBASH3B, DLEC1, UGT1A6, CARMIL3, ADA, IGF2BP2, PARP12, CFB, CXCL11, CXCL9, PSME4, NLRP2, IFI44, SCRG1, CTSV, MLANA, USH1G, ICOSLG, CPEB3, NEK6, BEX5, NPBWR2, TFAP2B, KBTBD11, ZNF717, SULF1, MATN2, CX3CR1, PRM1, FLNA, PTAFR, APLNR, TEX101, GPRC5B, SYCN, KRT71, DNASE1L3, GAL3ST1, CLDN7, CYP4F8, PSTPIP2, DIO3, NKAIN1, GAREM1, ITGAV, CGAS, FADS3, TYMP, ANK2, COLGALT1, SMIM3, DHX58, CHRDL1, RBP7, NBN, UBE2C, KCNK10, RBBP8NL, SKIL, CCN6, TGFB1, DEPDC1, TIPE3, CTTNBP2, ADCY6, TXNRD1, LLGL2, MT-ND6, GFRA2, ELANE, RRAS, GNS, MTFR1, TIMELESS, SPNS2, NSG1, MPPED2, CNKSR3, GREM1, SERPINB7, PDE7A, USP54, CLMB, HMGCR, NEXN, EFNB1, KREMEN1, LBP, EFS, TYRP1, GPR143, IKZF2, ATP13A5, NUCB2, GAMT, CGREF1, TBP, AOC3, MTFR2, OCA2, H2AC16, HPRT1, ALOX12, ADGRE1, UBE2T, DDAH2, PPARGC1A, ATG5, FABP12, MAP2K6, NFIX, ANKRD6, NELL1, CEP55, TMPRSS11A, PDPN, SLCO1B3, SYT13, MOB3B, NLGN1, COL4A6, NTRK2, FSCN1, RAMP2, SELP, SPMIP8, PLEKHG6, DNAI3, ARPC1B, ACER1, PKNOX2, MARVELD3, TM4SF19, FGD6, PLEKHA2, BCL2L11, FAM221A, SHCBP1, C1QB, CLDN8, MMRN1, ECSCR, TNFRSF11A, TK1, CD177, SIAH3, CCL14, LY6G6C, MCL1, HLA-F, PIK3C2G, SLC35F1, ZNF418, TSPOAP1, SORCS1, OAS2, RARG, BARX1, DDX3Y, ITPRID2, MRPL28, IFIT5, SAMSN1, GZMA, SOSTDC1, SPACA3, CHRNA9, ARHGAP20, ATP6V1C1, PPP1R3C, GPRC5A, ANKS1B, HBA2, IYD, SERINC2, GGH, AJAP1, DGAT2, TBX6, MEGF6, CHDH, TSGA10, ZNF682, CRABP2, TUB, ETS1, MICAL2, TMEM132A, UGT1A8, NT5DC3, EHD3, LAMA3, LOXL2, GAS1, PCP4, CLU, PRKCQ, SUSD4, TMIE, MLPH, PLOD2, EFHD2, CKAP2L, SNRPB, C11orf52, IL32, ZFP2, TPX2, ZSCAN16, NEGR1, CSTA, XCL1, TINCR, KCTD11, COL4A1, RIMKLA, TAF1D, SPOCD1, EMP1, GPR153, CCNA2, MYO5A, TNS4, SPATA19, HTR3B, CSRNP3, RAC2, SEPTIN5, KRT20, C1QC, GBP5, ZNF350, PPARG, SLC44A2, BEX2, TPST1, FUT2, NPDC1, VEGFD, SLC30A7, SASH1, ATP13A3, ZNF229, CD79A, TMEM138, ID4, FSTL3, RAB23, GCNT1, ANKRD1, CCNB2, YKT6, GBP4, ZNF433, WNT5A, POMC, PRPF4, AWAT1, SNX21, EPSTI1, HTR3A, HBD, CTNNAL1, MELK, CCDC85A, VAT1, CYP27A1, CKS2, MOBP, CHP2, ART3, ABCB1, IGFBP5, TTC29, CDON, FGFBP3, TAF2, KIF21A, ZNF540, SLC15A3, PLLP, XK, XYLT1, FNDC4, FAM43B, RETSAT, PPIL6, S1PR1, TDRD7, DPEP1, NT5E, ZNF880, ZNF157, DACT3, OR10H4, NRTN, TYRO3, BEND5, ADGRE2, IL33R, CALML3, OLFML1, RUMY4, SLC27A6, FHOD1, SIAE, SLC9A3, IL1B, IFI6, GAN, TMPRSS2, GALNT16, NALF1, P3H2, SESTD1, MS4A2, CBFA2T3, PRR5-ARHGAP8, BCL11A, MAPK4, MAOB, DLGAP5, ACTC1, KLF7, STOX1, ATP6V1C2, KLK1, FAM90A7, NKPD1, SULT2B1, SH3BGRL2, IFITM1, CIAO2A, PCP4L1, EMID1, MLC1, PPFIA1, STK3, C6orf15, ZNF233, ARHGAP11A, GPR6, MAB21L1, RHBG, COL4A2, CYP4B1, XPNPEP2, SNCAIP, LAMC2, ARL14, FADD, ESM1, PADI1, CD1A, TRIML2, CLDN17, CMTM2, PPDPF, CNNM1, WARS1, IL36RN, LGR4, MAPK3, ECM1, SFRP4, TENT5B, WDR49, MSANTD3, SLFN5, ZNF527, EPHA7, ELN, BST2, FXYD5, ACAA2, TEX29, GBP1, SLC13A4, RNF175, TMPRSS11F, GPR39, F2RL2, SYDE2, FAM111B, ABL2, LGI3, SYT8, CMA1, GNLY, OMD, AATF, CDKN3, CAP1, SLC16A9, ELMOD1, AFAP1L1, PRELP, VSX1, MRAP, SCUBE2, PRSS27, SEMA3G, STOM, POLR2K, EPHX3, WDR54, TMEM59L, PHEX, SPIN3, AQP3, LYPD2, SAMHD1, PCDHB5, TNMD, HOPX, HELLS, PTP4A1, STEAP4, TIMP1, GIPC2, HBM, CYP7B1, GALNT18, KCNH1, NDRG4, KLF8, TPCN1, SRGN, LMNB1, SCNN1B, CCL15, CYREN, USP31, NKX2-3, ZG16B, GUCY2C, MAL2, IL11, CCND2, PANK1, MAGI1, ITGA5, LRRC4C, VAV2, MARVELD1, PLA2G3, PGAP4, CTSL, GAB2, SCARA5, CD1C, HASPIN, SLC7A8, CEMIP2, LIFR, CLIC3, CDC42EP3, COX7A1, GRINA, KDM1A, TPBG, ERC2, GGT6, FAM43A, ITGA2, RHOV, SOX10, ASAP1, SDCBP2, GUCY1A2, MAT1A, MPZ, PSCA, CES3, MACC1, IGF2BP1, SAA2, PLA2G4F, DBNDD1, PAK1, FLRT3, PLAGL1, SPACA9, IFNE, DDIT4L, KAT2B, FZD10, KRT2, RASL11A, APP, THEM5, FRMPD1, DPT, SERPINB11, MMP13, SCNN1A, POPDC3, NEMP1, TP53INP2, STAC2, KIAA1549L, LPAR3, USB1, LUZP2, SPECC1, KCNB2, E2F7, SFTPD, P2RY1, SLC7A5, MMAB, ERRFI1, GPIHBP1, NCAM2, BMX, CEBPB, RTP4, IL12RB2, ATOH1, PLEC, FAM3B, GALNT6, IFNAR2, SGCG, SKIDA1, RNASEH2A, PLAUR, TRANK1, CRYM, CH25H, GALNT2, SAA1, SFTA2, ADGRB3, SLC38A4, ASCC3, TMEM220, BIRC3, DSCAML1, RHCG, CIART, CCN5, STK10, RORB, AIF1L, ARHGEF26, ASPA, ITIH5, OR1D2, GINS1, FAM3C, KRT73, STOX2, ZNF681, PRSS35, VCPIP1, KRT31, ACSL5, PIGN, GSTA4, TNFRSF9, INSYN1, OSGIN1, KRT4, DNAH17, SOX5, POU2AF3, MTHFD1L, HOMER2, APAF1, ACER3, WTAP, CRISP2, TPSAB1, PLEK2, COCH, XRCC2, SPAG17, FABP6, NHERF1, PDE6A, SNX7, SLIT3, B3GNT8, FMO3, IL20, CNFN, LGALSL, CDKN2A, NGEF, MKNK2, CTSC, PIM1, MRPS23, APOBEC3A, SMS, VSIG1, KIF23, STH, KIR3DL1, AR, BIRC5, RAB25, IL1A, GNRHR, GRIN2C, BPIFC, BDKRB1, CFTR, PGM2L1, PLXDC2, DUSP4, ZNF114, CCM2, FRK, AIM2, SPRY2, MLIP, CCL8, GPR158, NIBAN2, ANKRD35, GP1BB, SEMA4G, ASAP3, APOL6, SERPINH1, APOD, PTPN12, IL2RA, KYNU, OGN, PARP9, CEP72, ANGPTL7, EHF, ISM2, INTS8, PLCB4, ATIC, CALB2, RHOC, SLC1A1, ZNF93, RPL3, TEC, SSTR4, POLA2, PARD6A, ACADSB, PGLYRP3, NNAT, ABCA2, RBBP8, SGCZ, AK7, ADM, MEGF9, C1QA, TTC9, MOCOS, PTPRZ1, ACACB, ELOVL4, TSPAN1, DUOXA2, EGFR, TMEM38B, ANXA5, DUSP6, JADE2, ODC1, N4BP3, RAD51, BTN3A1, RMND5B, KLK11, SLC1A5, KRT78, KAZALD1, PTK6, VSIG10L, CAPS, MAL, CASP7, IFI35, NEXMIF, STAT2, MYLIP, COL12A1, CRABP1, P4HA1, ABCA3, OR10A2, TGFBI, RGS11, PAG1, RGS14, NUPR1, PRNP, CORIN, ANGPTL1, KHDC1, FOLR3, PCDH20, ZNF383, TOR4A, RAPGEF1, RBM19, ADAM33, AURKB, KCNK12, NOS1, DCT, FBXL16, CCN2, DBI, SLC25A21, RARRES1, CRHBP, RAB11FIP1, THBS2, GKAP1, STX1A, QPCT, FRZB, CYP2C9, FBXO16, TGM5, GLS, CHMP5, VEGFC, IFI30, MSMB, TTI1, GASK1A, DIPK1C, ABCA1, LPAR4, IL13RA2, TAP1, PRRG3, OXGR1, ALS2CL, CDCA3, C6orf141, SHC1, IFNG, KRTAP9-4, WDR31, DUOX1, NDRG2, SLC22A10, MYBL2, TREM2, SEMA3A, ALAD, PPM1L, MAGEA4, TMEM254, SDR16C5, ZNFX1, ELF5, SLC6A15, ZNF711, PDIK1L, CBR3, TFF3, ACADL, GNG13, CA13, HOXB9, DNAJB5, MUC22, VIT, ISOC1, ABCA7, CYP4F2, IRF1, MTARC1, TMEM95, TTLL3, HMGA2, KLF4, EXTL1, XKR6, ACSBG1, MMP14, GSTA1, RTP3, CADM3, CALML5, CEACAM5, SMR3A, PERM1, SV2B, ELF4, LAMP3, GALNT5, HJURP, DDX60L, ZNF256, TM7SF2, APOL4, ITGA1, KRT13, SLC5A10, FOXE1, CTRB2, CHST11, HOXA1, PP2D1, LRRK2, CGNL1, HES5, PRKDC, CEACAM6, FCN1, CCNE1, SOST, CCM2L, SPC24, DCBLD1, CYP2R1, SYT15, MAPK7, KRT81, SLC16A7, CITED2, LRRC8C, SHROOM4, SCNN1G, NOXA1, PSMB7, NIPAL2, MIA, GLIPR1, SERPINA5, AADACL2, ZBTB7B, TNFRSF17, COX15, INPP4A, CIDEB, VMP1, DIPK1A, ZNF420, ECT2, DEPTOR, ANO8, EPHX2, HTR7, KRT3, TNFAIP3, CILP2, LURAP1L, TNFRSF19, SPRR3, LPXN, ZNF484, MPV17L, BCL2L10, ENPP5, EPB41L4A, CENPF, SMOC2, SP110, TLE2, INHBA, ELOVL5, ASPH, FGFR2, ZC3H12A, SPINK6, TRAF3IP3, RNLS, ADAMTS2, TBC1D32, GDPD3, ZNF521, PLCD1, SERPINB12, CD34, ATAD2, MMP9, C3orf52, LRRTM1, MLKL, MAPK13, DKK1, ANLN, NDNF, CLEC3B, SLC24A3, LUZP1, GLI3, OSBPL9, F2RL1, MUC15, PLAAT2, CUBN, LBH, XDH, SYBU, RPH3AL, PHLDB2, ZNF366, SOX9, FBXO6, PARP14, GFOD2, PRLR, HBB, TMPRSS11D, THBS1, MYO10, OTOP3, GSTA3, PBX1, ARSJ, KANK1, HTR1B, RBM28, STARD3NL, TNFSF10, MPHOSPH6, DUOX2, SEMA7A, OLFM2, SNAI2, RDH12, PTGFRN, MLLT11, ZNF71, MACF1, ADAM12, NEFM, APCDD1, FADS6, GSTA5, CRISP3, EXOSC9, ICOS, CA9, MAS1L, CSTF3, GSTT2, SLC37A3, SORT1, BNC1, STMN2, CCN1, PALMD, RAB32, SP5, MYBPH, NAPB, MALL, RTKN, STK17A, KRT222, IL20RB, MPPED1, HSPA1A, IFIT1, SLC38A1, SERPINE2, STXBP5, PTGES, MYO5C, MAB21L2, PI16, INPP5J, CTNNBIP1, BLM, SYNC, ASPM, MAP3K9, PRF1, ALCAM, FNDC3B, DBP, FOXP2, ECRG4, TMC4, MICU1, SLC25A41, DNMT1, SKA2, ZDHHC13, P2RY2, PCDHA11, KRTAP11-1, HSPB2, SYT17, NSMCE2, ITGA3, CCDC71L, FIBIN, IFIH1, CSTB, CHST2, GRAMD1C, SYT9, RSPH14, MKX, DKK2, ASAH1, SPRR2D, FAM180A, AADAT, CBLN2, DKC1, KHK, KRT74, CCL19, SALL2, EXPH5, PTGS1, RNASE4, RSPO1, RAI2, SKA3, B3GNT3, BICDL2, CXCL17, CXCL12, NOCT, ULK3, PYGB, MYZAP, LPP, MSN, RAI14, MTUS1, MMP3, OSBPL6, UBD, ATP1B2, ARMCX6, MAP7D3, LTC4S, CFP, SMO, IGSF10, TTPAL, RORC, CCL13, ARG1, CYP3A4, CENPE, ALPL, MMP11, TFRC, SOX14, SEMA3C, AGRN, RHOB, PSD3, C7orf57, IDO1, PTGDR2, THSD7A, CNN2, POU2AF1, TPPP3, SYNGR4, DEPDC1B, TINAGL1, TSPYL5, KIF11, IL36A, ALDH1B1, CYB561D1, RGS5, C1orf210, ZNF347, CRACDL, ANGPT2, TMEM132C, SLC3A2, ADTRP, NRG1, BNIPL, PCLAF, TRIO, ZNF649, EVPL, CEACAM1, TAFA5, ZNF568, TMCO5A, ECHDC3, TTLL12, GM2A, DLG2, SPC25, BIRC2, QSOX2, PLXNA1, IL6, SCG5, FAP, ODAM, CHEK1, MGLL, JUN, LONRF1, SPRR2E, ZNF415, CMTM5, XYLB, FEZ1, MMP10, AQP5, TIMP4, ANO6, CLCA4, AS3MT, DDIAS, MTMR8, KLK10, GAS7, VWC2, UCHL1, WNT2B, GDA, PAIP2B, RAPGEFL1, PHACTR3, CAPN6, DLX5, ICAM1, TPM1, TSHZ3, ADGRL2, SPRR1B, HBG1, TMEM125, FMNL2, SACK1A, MNAT1, PXN, ROBO2, PDZRN4, TYR, HLA-DQA1, CEL, MAF, RTKN2, BCL2A1, MTAP, LAMB1, HAVCR2, DYNAP, PDCD1LG2, SLC28A3, ZDHHC15, TMCC3, PTGFR, CAMK1D, IFI27, RBP1, SOCS3, SCIN, ZNF395, PICALM, CCL3L3, MEIS1, FSD1L, MYB, SERPINI2, HOXC9, EXO1, MCM10, KRT10, SMPD3, KRT33B, ANKRD37, VSIG10, SLC16A14, PLEKHA6, CIDEA, CD1E, SP140L, AJUBA, ZNF750, FOXO4, AKIP1, DHX33, XAGE3, SLC9A9, GSDMB, MAD2L1, FA2H, YOD1, LY6K, TRIM29, PRDM14, SNTG2, APPL1, PMP2, NCS1, KLHDC8A, SLC27A5, FUT7, TEK, FUT5, APOL3, GALR2, IGFL2, SH3GL3, CXCL5, COXFA4L3, RAMP3, SPRY4, CADM1, TRIM21, MRPL15, DSCAM, CXCL2, GBP3, ZNF285, PFDN2, ANG, EMCN, KCTD19, CALB1, SSC5D, IRF9, MPZL2, SELL, RIC3, PLOD1, XAF1, CDCA2, CKAP5, GULP1, KRABD1, MSC, PHYHIP, DOCK7, GSTA2, IL36B, TNFSF18, ELAPOR2, CSF2, PNPLA7, OSMR, MDFIC, EEIG1, CYP11A1, GDF10, CACNA2D3, ACOX2, GAL3ST4, NR3C2, TGFA, SPHK1, GATM, BUB1, PLSCR1, MCEE, TRIM22, ADAMTSL3, ZNF829, TGM7, HUS1B, PPL, LCE3C, SSH2, DOCK5, LAMA1, KANK3, ATP6V0A4, ENTPD7, RNF112, PLAC1, SH3GLB2, SDR9C7, ISX, ACTN1, NYNRIN, CCL11, HBA1, RNF125, CYB5A, XPNPEP1, KCTD4, SC5D, MYH9, KBTBD2, AMOT, FAM107A, MANSC1, UBE2V2, ADAM9, GYS2, NDC80, AMPD1, WNK4, PLAAT1, ADAMTS18, ZNF287, HAPLN3, VCL, DYNLT3, ZNF790, SLC4A10, ALKAL2, DUOXA1, KIT, PSORS1C2, RIPPLY1, SIGLEC8, MYO3B, ACLY, KRT75, DNA2, SDC3, SPIRE1, XPR1, RRAGD, IFIT2, CTSF, PDIA4, PLAAT4, CAPN14, C1orf74, FOXI3, KLK7, NEURL1B, RERGL, MX2, EIF2S1, IKBIP, MAP2, FGF23, ABLIM2, ODAPH, FN1, SPATA32, FLG, CHRNA3, EPHB6, RECQL5, RIGI, MAP6, CXCL10, DACT2, LRP12, SLC36A4, DKK4, IL7R, PSMA7, SULT1B1, FCMR, RAB43, ERAP2, TMEM67, PACRG, CDK18, ADAM19, PLOD3, SPRR1A, KIF2C, GMFG, HBEGF, SAMD9, CALML6, ME1, ITGA10, CA11, PARD3B, ZDHHC21, PLEKHB2, AREG, RGS20, OR10H3, LIMS1, AGFG2, CD207, BACH1, EMP2, KIF20B, TSPAN8, PTPRK, TIFA, DDX21, GABRQ, SPMIP6, DIO2, CXCL8, ZNF91, ADAMTS12, NRIP1, MINPP1, ISG15, CCR2, MMP7, GALR1, PRR15L, NMNAT3, C15orf62, TNC, TP53, S100A14, APOBEC3B, IGF2BP3, MC2R, LHFPL2, BOC, TMPRSS11E, TRIM43, TASOR2, KRT1, BAMBI, CYP2F1, CCDC3, ISL1, S100A7A, SELENBP1, SLC7A6, PID1, MYO1B, PUS7, ZNF606, LYNX1, CILP, UNC13B, PRRT1, CALU, SLC16A6, PDE6G, ABLIM1, ANKRD31, KIF18A, TNFRSF10B, TMEM171, FAIM2, GSDME, CYP24A1, LGR6, FAM117B, FGF11, KRT35, TREM1, ABCC3, RORA, FKBP15, MED10, CYP4F3, TESK2, SLC3A1, QRICH2, RUNDC3B, ITPR2, KRT24, NCAPD2, GLUL, CD44, LAMB4, CCL21, TNIP3, MINDY1, SIX3, ANXA3, HERC6, ZNF879, PBOV1, ETNK2, C8orf48, KCNN2, PAX9, GNAZ, EXT2, CD19, BCL9, PYGO1, GPD1L, COL21A1, NUP37, TMEM98, HOXD10, PGD, SVEP1, ZFP28, MAMDC2, COXFA4L2, COL6A5, AGO2, GRID1, SLC22A1, KIF20A, SLC2A9, XKR4, PTGIS, PCDH1, SNED1, ZWINT, ASPG, BTN3A2, TPRG1, LCE3A, VIRMA, FAM219B, KDM7A, UPK1A, HOXD13, PITPNM3, H3C11, NOPCHAP1, CERS3, PNOC, KLHDC7B, ZNF701, STIL, SLITRK3, BMP8A, PKP2, COL7A1, NRAS, ACP3, ZBED3, AADAC, LANCL3, ZNF214, CAMSAP3, VASN, CTLA4, HMMR, GREM2, TMEM74, SLC27A2, CFD, SLC6A4, RSPH1, CD36, IZUMO1, CYP2C19, ADGRL3, ITGBL1, NRIP3, TACSTD2, EFCC1, SAMD9L, BLNK, RAX, SPATA6, GSTO2, TRPV6, LITAF, EIF2AK2, PARM1, RALGPS1, SKAP2, CBR1, SLC25A32, ARSF, RGMA, MYO15B, HOGA1, CYP2C18, ADAM23, IL17RB, CYP17A1, PI3, COBL, ZC3H7A, GGTA1, SHANK1, CMSS1, AMIGO2, WSCD2, RFX7, OASL, HPGD, LYPD3, CFAP70, RALGPS2, COL5A2, IGFBP2, SLC9A1, TUBB2B, PRSS23, NID1, SEC14L2, PRSS3, RNF150, STRIP2, FBN2, FZD6, KLB, CADM4, FREM1, IFI16, TGIF1, DIRAS1, CLDN5, LAMB3, UBE2L6, DLX3, EPB41L1, CNGB1, HEXB, TMEM47, NECTIN4, CAV1, CAV2, DSG2, MS4A1, TTYH3, PKHD1L1, HERC5, SPATA18, LY6D, FGFR3, TCEAL2, KIR3DL2, MEAK7, HENMT1, FERMT1, PML, NDN, TCEA3, ZYX, PLXNA2, MAP3K1, PLD1, RAD54L, ZBTB7C, ST6GALNAC1, DLX4, ZNF571, CDCA8, ITGB6, CCL3, CP, NR0B1, TRIP13, GFPT2, NUF2, AP2B1, CRCT1, BEX4, TEAD4, FST, KIRREL1, ZNRF4, SLITRK5, FMNL3, PRIM2, MMP27, ZIM2, RAB3C, ACOT9, STAT1, HOXC13, LAIR2, SPTBN2, ITM2A, ITPR3, HSPB8, SCN2B, FOXD1, MRGPRX2, GAST, GLB1L2, DSG1, ABCG4, DOCK4, RPS6KA6, ZNF582, S100A16, TSPAN12, CEACAM3, LCN6, LYPD1, ZNF471, ENTREP1, C14orf132, RGS1, CDH19, PANX1, CYP4F12, POU3F1, MTERF3, SMURF2, RNF213, SH2D4A, NOTCH3, FAM47B, PLEKHA7, HMGCLL1, CYP4X1, MCM4, DHRSX, CDK6, FAAH2, CENPW, ANTXR2, DCBLD2, IFIT3, DENND1C, PTK2, RNF19B, KRT76, FKBP14, ALAS2, C3AR1, CRISPLD1, LTBP1, EYA2, ENDOU, PITX1, C1QTNF7, TMEM140, PROCR, EDNRB, CD163, CLMP, MYRIP, CDC6, CBX7, PRIMA1, TMEM40, SCRN1, SERPINE1, RNF208, LTB4R2, NAP1L2, NOP2, SYNE3, LIMK1, CYP27B1, MID2, GFRA3, IL1RAP, NPPC, GPRC5D, KCNG3, IVL, SLC7A2, ADRA2A, EPHB2, STC1, BRMS1, SLC38A2, ZNF365, KIF26A, ZNF554, CA2, TMC7, NCK2, ZNF132, CRYAB, PLEK, FUT3, CD79B, CD70, CAMKK1, ROR1, LIMA1, NEDD1, KCNIP3, SPP1, FAM13C, MCUB, KIF14, CMBL, RDH11, SYNPO, LDOC1, MUCL1, EYA1, IL17RD, NCAPH, VLDLR, TLR2, BTC, PSMB9, DARS2, SLC6A2, FAT1, MROH8, MFAP5, OAS3, FBLIM1, FABP4, POU2F3, FETUB, PDP1, SYNGR1, F3, ADAD2, ALDH3A1, EFHC2, APOL2, SPINK5, ICA1, DYRK3, C6orf132, EPS8, BMP1, KRT27, CCL4, DBX2, TMPRSS11B, COMP, NRP2, CX3CL1, MRAP2, TTR, NSUN7, BMP7, PTHLH, SCD5, P4HTM, CAPNS2, BDNF, ATP4A, FAM149A, CYP3A5, CEACAM7, IFI44L, CYP4F22, APBB1, NMI, GNG7, CCNA1, RIPK2, TMEM25, ALDH3A2, ACTL7A, JMJD7-PLA2G4B, IL23A, EPS8L1, PDGFA, APOBEC3F, LCP2, TLR5, FBXL14, ARSG, OCIAD2, MUC20, PPEF1, PDZD2, BRME1, CPLX3, KIF4A, DMTN, ANXA9, STK17B, POP1, AOX1, FAM111A, TLN1, ALDOC, FCGR2A, NCAPG2, SYTL4, TASP1, TRPM1, MYEF2, SLC35G5, PKP1, EFHD1, SMPDL3A, IQCN, VWA5A, AVL9, MYO1A, SH2D5, CNTFR, DCN, LGALS1, TSC22D3, CDH3, SPINK7, MAP1LC3A, PHGDH, RFPL1, CCNB1, BRCA2, PTGDS, PTGR1, ESYT3, MAP3K20, DHRS2, TGM1, ARMC1, JSRP1, RPTN, FBLL1, BAK1, NPR3, PLP1, KATNAL2, THEMIS2, PPM1D, TTC22, ZNF823, FCER1G, SMPD2, FUT6, P2RY6, MET, ALDH2, CIBAR2, ADAM10, CLEC2D, CTSG, DENND5A, ACKR1, DDHD1, CDCP2, PTN, NCF2, NUAK1, DCUN1D5, PLA2G7, PMEPA1, CALD1, SLC35D2, TTK, ST3GAL5, PLBD1, TAP2, PALM, DSC2, CDHR1, FRAS1, ZNF630, FAM90A1, KCTD14, PDLIM2, LDHD, ZNF135, ANKFN1, ABRACL, PEBP4, PDZD4, NAV1, MFSD6L, KCNA7, MMP1, POSTN, PHLDA1, GPX3, KLK12, ITGA6, CIT, SOD3, CD14, NELL2, REEP6, ZNF454, DNASE1L2, MFAP4, LRATD1, NME1, PITX2, HS3ST4, ABCA8, CDH22, IRX5, ATP13A4, IL34, ZFP30, CAB39, HLA-A, AGT, CD80, ZSCAN18, CFAP251, CDK1, GABRP, KRT80, AQP1, FRMD5, STAB2, CDCA4, ADSS1, EXT1, DTX3L, FLVCR2, ANGPT4, GBP6, ZNF486, ADH7, DDX60, PSMD13, ERBB3, CD274, SLC9A2, SLURP1, ADGRD1, POF1B, RBM20
